Gene lists read by software from the paper's tables and supplementary files (Rummagene). Names were converted to human gene symbols, whatever the organism studied; row order is not kept.

Genes (1740): RIF1, CCR6, CDIPT, TXNL1, C11orf98, UBE2V2, RPS21, BRAT1, AIP, KLRB1, LRRC47, ARL2BP, SUZ12, PIN4, MRPS14, VPS13C, SDF2, EIF3I, KAT6B, METTL21A, SUMO1, TBC1D10C, ATP5PD, SPOP, DCAF11, MRPS21, NIBAN1, HEXIM1, ANKRD11, PPIH, C12orf57, RPUSD3, YTHDF2, RSRP1, RALA, DDX6, OXA1L, NAXE, UBA3, MRPL23, PSMB6, AAK1, TMEM204, AP2S1, IQGAP2, STRAP, TUFM, GLUL, SDR39U1, STX4, SPNS1, EMP3, PSMD4, SHARPIN, SGF29, LDLRAP1, DDX5, CRYBG1, ANKRD55, MRPL42, H1-10, TESPA1, GPAA1, KDELR2, NDUFS6, TXNDC17, AP2B1, RSL1D1, TZMP1, ATP6V0B, MRPL38, VPS72, MLF2, SAMHD1, LSM8, FDX1, NUDT22, PIN1, STAG1, LSM5, FKBP2, BRD2, INO80E, PIM3, MRPL50, DDX17, LHPP, WDR11, TACC3, UBXN1, PSMC5, RPS18, IMP4, TXNL4A, NDNF, NUDC, RPL29, PIGC, TCF25, UFC1, CFAP298, ADAR, PRMT1, BDP1, SNRPN, CAPZA2, ABRACL, TRAPPC5, RASAL3, CYBA, TMEM106B, HSD17B10, OVCA2, JUND, DNAJC15, STIM2, TNFRSF14, WAS, VAMP8, STK4, CBR1, HAGH, COMMD6, ATP5F1C, GLT8D1, PSMA6, CYB561A3, CD82, CDK6, ACAA1, ATP5MJ, FIS1, LTA4H, EIF4H, CACYBP, PTRHD1, FHIT, MED8, CNOT8, HSD17B12, BNIP3, GTF2B, CBLB, MAPK11, RPL11, KMT2A, CLPP, TTC31, DHX30, TTC1, CZIB, FAM110A, RPL4, CD2BP2, RPS8, DHRS4, COA3, AURKAIP1, THYN1, NBEAL1, STUB1, RPS23, MRPL11, DIAPH1, SDHC, S100A4, PTMA, PRPS1, U2AF1L4, RIN3, LSM6, COX16, RPS3, XBP1, RPP30, RSF1, MRPS26, TMCO1, RNPC3, UCHL5, MYLIP, TRABD, ARHGAP17, SELENOM, PTP4A2, GPSM3, HINT1, WDR62, BUB3, IGBP1, TAOK1, TRMT112, UBB, DAP3, NDUFA12, IFI16, URM1, PAK2, POLDIP2, IKZF3, NDUFA5, UBQLN2, MRPL41, LSM1, CD96, CCDC124, CD3D, NPC2, OPHN1, ARAP2, ALKBH7, CENPK, SMIM10L1, DCXR, ILF2, CPSF7, MT1F, LAT, TRAPPC1, CIB1, TMEM60, LPP, CLK3, NIFK, BRD4, MBD1, CANX, ATP6V0E1, NDUFS8, MRPL51, RPL27A, IL4R, ARF6, CYTIP, ARHGEF1, NFATC2IP, SRGN, NDUFAF3, ATP6V0D1, RNMT, GIMAP1, PRDM1, FGD3, ICAM3, TNRC6A, NDUFA11, MRPS18B, TIGIT, NOA1, ARPC1B, GNG5, MFNG, DCK, ITGB2, MRPL33, ZNF22, SLC40A1, SEM1, PGS1, TKT, MYC, TBCA, MAX, CCT5, LDHA, DHPS, SELENOH, AK2, SATB1, SHKBP1, UCP2, TMEM179B, G6PD, ERGIC3, COX6A1, KDM2A, RDH14, MT-ND2, MT-ND5, PI16, MRPS35, HCFC1R1, CHTOP, C19orf53, HADHA, IDH3B, TES, FERMT3, UPP1, INTS6, VBP1, SF3B6, STX10, PCSK7, KLF6, MRPS18C, PIGS, ATXN2L, SHC1, RPL14, GDI2, TAP1, GAPDH, ELOC, GRSF1, PIM1, PYHIN1, EEF1A1, PRMT2, FAM13B, H1-3, HIKESHI, ATP5MC1, IAH1, ARL5A, CDK2AP2, TIMM8B, BIN1, NOB1, MT-ND6, NUDCD2, HIVEP2, PACS1, DRAM2, SDF2L1, USP11, PYURF, SELENOW, TFRC, SKP2, PFDN6, EIF2S3, COX6B1, SNRPE, CUEDC2, NDUFA8, DPP7, RBM41, SNRPA, MTR, SCYL1, CHD1, DLD, RNF19A, COA6, RBM4, PPP1R18, PSMG4, EEF1B2, USP34, PTBP1, RNASET2, WDR77, LYSMD2, FKBP1A, MDH2, SEC13, PET100, SH2B1, APMAP, NSA2, SOCS1, ADI1, SLC25A5, TMEM263, RPS2, TSC22D3, PNISR, ATF7IP, CUTC, FKBP5, OSBPL8, IL32, LTAP1, RRP7A, RPL13, UBE2A, DDX39A, ZC3H13, HNRNPA0, NMT2, PPP2R5C, LAMTOR2, RPL18, IMMT, MYD88, CTCF, CDC25B, ACTG1, TLK1, NEK2, PRDX3, H2AX, PPP2R5A, NCOR1, KANSL1, TSPAN32, SDCBP, GSTO1, MAPK1, CISD3, ANXA11, FAS, IFITM3, PRPSAP2, CAT, OLA1, MRPS24, EIF2D, PSMD2, MT-ATP8, ZFAND1, DNAJC4, ITGB1, NDUFS2, ANP32A, DECR1, POLR1E, CAPZB, MT-CYB, MRPL17, ATRAID, PSMC3, RPAIN, PRPF38A, GTF2A2, SASH3, PYGO2, UBN1, ERP29, LSM2, MIIP, MRPS34, HBB, CSDE1, ATP2B4, CASP8AP2, EGLN2, PSMA1, SETD5, AKR1B10, ATP5MK, SNRPF, WDR83OS, CD247, REL, KLHDC3, STMP1, OSTC, NSMCE1, ZNG1B, COX6C, POLD4, ULK3, PRKD2, MMP24OS, UNC45A, MGAT1, ACP1, RBM3, MGST3, ISCA2, RCN2, MRPL28, RASGRP2, REXO2, OXNAD1, SLC44A2, ITSN2, IMP3, DDX56, COPS5, CHCHD1, RANBP1, MED30, GALM, CD53, BEX4, MAL, ADIPOR1, LGALS8, MTIF3, CCT8, CAPNS1, RBM39, SMIM26, TMX4, GNAI3, S1PR4, RBBP6, OCIAD1, TMEM14B, ARF5, TRMT11, NACA, SPEN, SMDT1, TSR2, DNAJA3, MALT1, PCNP, MAGEH1, NOL7, DYNC1H1, RASGRP1, ATP5MC3, ELOF1, ZNF593, RNF44, FCMR, MAP4, COMMD9, PPA1, NDUFB4, SEC61A1, TPGS1, TUSC2, TRAP1, UBA2, PPP2CA, RPS19BP1, LAMTOR4, SPTAN1, RPL19, ADISSP, ATP6V0C, SLC25A3, RPS27A, WASHC3, SOD1, MICOS10, RPS29, PTPN6, CR2, PLAC8, EIF3H, ACTR1B, FAU, TMED9, IGSF8, PFDN2, EML4, MAF1, ECHS1, MPLKIP, MAPRE1, GRAMD1A, FARSA, PHF14, FNBP1, DTD1, SMCHD1, HK1, RTCB, MRPS12, ATP5MC2, STK26, ARGLU1, NR3C1, TMA7, LIMD2, TMC6, MRPL58, TSPAN14, ERCC1, BAZ1B, RPL38, NOP53, NDUFS3, AFF4, FYB1, ATAD1, TMEM243, PAFAH1B3, PRDM11, SF3A2, RNF213, CCND3, SDHAF3, MOB4, STK25, OGA, VPS51, HSPD1, ISCU, MYH9, SAMSN1, TRABD2A, CRIP1, PCGF5, MRPS23, UBIAD1, RPL39, SSBP1, PSMB2, MRPL37, NDUFAF4, CD48, PLP2, RPS7, EXOSC8, VPS26C, RERE, PRR14, YWHAZ, TMEM141, PXN, SSR2, RPS3A, RWDD1, MYDGF, VPS28, KHDRBS1, NDUFAB1, SCML4, PPIB, FAM3A, ACTR1A, EIF2A, SNU13, ETS1, FBXO44, POLR2J, QTRT1, NCOA4, IER3IP1, PDK1, MPEG1, PDCD10, BCKDHA, MYO9B, IFRD2, LSM10, SUMF2, ECSIT, SUMO3, NGFR, GOLGA4, RPS6KA3, FIBP, ITGB7, RPS28, FCGRT, RNASEH2C, GPR183, FLT3LG, PRPF8, ADH5, SEMA4D, SUN2, CD37, SF3B4, NUCB1, ZBTB20, WWP1, LSM3, EIF1B, ADGRE5, IFNGR2, CREBRF, MRPL3, TXNDC9, NDUFS7, NT5C, TUBB, HLA-C, RPL15, ENOSF1, RAB5IF, VDAC3, FOXP1, PRKCH, EXOSC5, SMARCB1, MRPL16, HSD17B11, EVL, APEX1, GPRIN3, LCK, PTPRCAP, PAXX, SLIRP, RPL28, SELPLG, MRPL40, MOB3A, RPL18A, STOML2, RPS6, RANBP2, HMG20B, SLC25A51, ITGB3, NAA20, PSMF1, XAB2, HSD17B8, EEF1G, AP1M1, FLNA, CLNS1A, MCL1, RPS19, PAG1, ATF7IP2, TCEAL8, CCDC85B, PSMB11, BRMS1, TRMT1, DENND2D, TUBB4B, NKG7, MYL12A, UBE2D2, PIM2, GIMAP4, TNFAIP3, PPP4R3A, TMC8, MARK3, BBLN, ZNF524, MZT2B, NDUFB6, ADSL, LBH, GADD45GIP1, RHOT2, NEDD8, TNFRSF1A, GLRX, RPS24, DNAJC19, LY6E, SETX, NOP10, CHMP1A, LIMS1, HDAC7, IL6ST, SYNE2, SNAP23, GPS1, CERK, TACC1, PUF60, CDK13, CD44, COPS8, ATIC, ENSA, FAM32A, TXK, TTC39C, NGRN, PCNX1, MED16, VPS29, TMED10, CLEC12A, PABPC1, CNOT6L, CIAO2B, RPS9, OCIAD2, NDUFV2, GPX4, ZAP70, TPRKB, POLR2G, MDH1, CCT2, GPI, RPS14, SAP30BP, OARD1, CCS, PPP6C, CSNK1D, NFAT5, PREX1, ARMH1, CALM1, FNBP4, THOC6, MCTS1, RAB1B, DBI, SSR1, HNRNPDL, NOAZFP, WDR6, POLR3GL, MRPS16, SH3BGRL3, DDRGK1, RAC2, KCNA3, FLI1, ADTRP, SRRM2, TIPE2, DENND1C, PNKD, SHFL, PCM1, PSMA5, SSR4, YPEL3, NDUFC1, THOC7, NDUFB1, RAB11B, DNAJA1, TAGAP, IARS2, SKP1, HNRNPL, CYTH1, COPE, CS, HSPB1, SNRPG, NCOA7, LRRN3, PSMB5, HAUS4, ATP6AP1, TEX264, ABHD13, UBE2I, YWHAB, SURF4, ZNF706, MRPL18, VAMP5, RPL3, MDFIC, SH3YL1, NPRL3, CD3E, RIC8A, ZDHHC12, ETFA, NDUFB2, NDUFV1, MTX1, PRF1, FYN, PNRC2, COX5A, SRP14, FTH1, KLRG1, GRAP, CIAPIN1, RPS11, SNRPD3, HDDC2, EPB41, COX17, DDT, BOLA3, EWSR1, VPS4A, CSGALNACT1, G3BP1, SNRPD2, CRLF3, FAM162A, RNF41, BAG6, MFF, ANXA2R, ACADVL, UBLCP1, NDUFB7, CEP350, PTPRC, MAPKAPK3, COTL1, TNFAIP8, OXLD1, HMGB1, C14orf119, VAPA, GRINA, NDUFA3, ERH, SRRM1, GZMM, USP39, UQCRB, ARL11, MEA1, STAT6, AK6, SETD2, EIF3L, TRA2A, ATP6V1F, POLE3, C1QBP, HSP90AA1, ORMDL1, ZFP36L2, ZBED11, TMED2, COMT, ARHGAP45, TPST2, HLA-F, POLD2, C1D, TSSC4, HNRNPK, ATP5ME, ERCC4, FBXO10, GPX7, SURF1, POLR2H, GIMAP7, DLX2, PLEKHJ1, PLK3, RGS14, VAMP4, TXN2, YIPF3, KAT6A, DENR, ALDH9A1, CENPX, NKTR, NDUFB11, VPS26A, VTA1, COPS9, LPAR6, SMPD1, TMEM106C, ARHGDIB, BTG1, CD7, ASNSD1, TRAPPC11, SMIM20, NSD3, ZNHIT1, DAXX, SLC50A1, AP2A1, PLEKHF1, IDS, VIM, NDUFB5, PGLS, STAT5B, RASSF5, PDHB, CYCS, CCNL1, MRPL44, H2AZ1, CISH, PARP10, ZSWIM7, RPS5, NHP2, LAMTOR3, METTL26, PPID, TMEM9B, EMB, FMNL1, TOMM5, NAPA, PRPF19, PRPF31, PRRC2B, ERVK3-1, LSM7, CHD2, PTDSS1, FKBP4, UQCRH, MRPL52, MRPL43, METAP1, MTHFS, NME4, WDR45, TNRC6B, POLR2K, ACAA2, AKR1B1, RANGRF, CCR7, HARS1, MAT2B, DCTN3, MRPS11, TLE4, TRDMT1, KLF2, HAX1, NUCB2, S100A10, CDK12, ASH1L, WDR37, STMN3, CCT3, ZNF292, CENPT, TOR1A, BTF3, RTF2, NENF, RAB5C, ERG28, URI1, NRBF2, SAE1, NDUFB9, TRAPPC3, PSMB1, MRPL45, NGDN, CD69, SPAG7, CHD4, SHISA5, MAP4K4, S100A6, CD6, MPG, SAT2, SLBP, EIF3D, STAT5A, MYCBP2, TUT4, FUNDC2, RPL17, MZT1, ZBTB7A, CCDC69, GCC2, ORMDL3, MRPS2, ZFP36, SND1, KAT8, PPCS, BIRC6, UBE2L6, ATP5PF, SZRD1, HSPH1, EEF2, RORA, BNIP3L, RETREG3, GRPEL1, TMEM230, ABHD14B, TAF6, HNRNPLL, TNFRSF1B, XPO1, RABAC1, HMOX2, KDM5A, BLCAP, LY9, MRFAP1, LAPTM4A, PSENEN, ATP1A1, GNAI2, RASSF7, PGK1, LUC7L2, CSK, ANXA2, HPCAL1, C9orf78, SDHD, PPP4C, PLEKHB1, TLN1, NDUFB3, SNRPB, RGCC, H1-4, SNX17, PSMB8, DDX3X, OGT, TRIAP1, RPL7, RPL8, MYG1, FASTKD4, ARLN, PPIA, DGUOK, PRKAR1A, GMPR2, BTN3A1, DPM2, NAA38, TIMM13, SPSB3, SNAPIN, PPP2R1A, PRDM2, MRPL57, SRP19, CUTA, NAP1L1, NIN, SRP9, UQCR10, ATP5PB, CDK4, UQCRC1, MRPS22, CAMK4, IER2, EMC4, MRPL4, SEC62, ICAM2, RPL7A, ATP5F1B, RNF138, JUNB, ENY2, RPLP0, COX4I1, SLC4A7, LRBA, PFDN5, ANKRD36, CXCR4, CHURC1, LMAN2, RNASEH2B, LYAR, PHF5A, MSL3, AKAP9, UROD, TNKS2, AGA, GIMAP5, ATP6AP2, HDAC2, SRSF7, SNRPD1, AUP1, POLR2F, ITGAE, CMPK1, GZMK, B2M, TTC3, TMX1, RCSD1, OFD1, SDHAF1, ANAPC13, HSPA8, CALCOCO2, SET, RER1, WBP1, STK16, BZW2, GIMAP2, CD84, TAGLN2, TMUB1, TWF2, H3-3B, TIMM17B, TOMM7, EMC6, RAD23A, ALDOA, COPS6, RPL10A, PPIE, TAF10, DDX51, DSTN, PMM1, RPS26, BANF1, NPM1, BTN3A2, RPL26, IFITM2, TATDN1, SEC61G, NDUFB10, SON, POLDIP3, BPTF, TVP23B, TMEM11, ANAPC11, SERINC1, NBDY, TCF7, GNG10, MID1IP1, TYW3, TECR, ATP5IF1, RPP21, RPL5, IRF1, ISCA1, FXYD5, SF3B5, RNF4, PLSCR3, SMIM12, PARP4, SFPQ, DAD1, NDUFA1, CD52, ANKRD12, FLOT1, TRAT1, TRIM41, TMEM134, POLR2A, CORO1B, RPL10, EPC1, SDHB, VPS25, ACTB, PRCC, MAGOH, RPL22L1, CHD9, NFKBIA, WNK1, RPL6, TCEA3, SPOCK2, TMEM14C, TADA3, MT-ND1, ZNF221, DEF6, UBE2B, REX1BD, ARL1, CHTF8, CXCR3, HNRNPM, HLA-A, BCL11B, BOD1L1, RPS13, FOS, NOSIP, UXT, KRTCAP2, TRAM1, H2AC6, TRAF3IP3, SMARCC1, PARK7, SMG1, ATP6V1G1, CYC1, TMEM123, CSTB, BRD9, ANKRD36C, DHX36, BET1L, KXD1, PIK3R1, GOLPH3, CSNK2B, HSPE1, NFATC2, POP5, SNRPC, UBE2V1, CCT4, CCAR2, ATRX, CCDC88C, PQBP1, MED28, RBM42, PA2G4, NINJ1, PRDX2, TMIGD2, ECH1, TMSB10, YWHAH, RALBP1, CLTA, AKAP13, SLC2A3, METTL17, BIRC3, TUBA4A, IMPG1, TALDO1, GRAP2, RABGGTB, R3HDM2, STARD7, TXNDC12, CDC26, POLR2E, SARS1, COA4, SELENOK, TAPBP, MRPS33, MIF, PCBP2, RPL13A, ARL4C, GOLGA8B, EMC7, UBE2E1, RPL30, MRPL2, RRAGA, SUGT1, SRSF5, LIME1, ST13, PFDN4, KLF12, PHPT1, HUWE1, POP7, MRPS6, RSL24D1, SORL1, SAP18, MT1X, PSME2, MED10, RP9, TRAF1, POLR1D, LAGE3, CD2, RGS10, FMC1, RESF1, TMEM160, RSAD1, HIGD2A, PRRC2C, POLR2C, BBX, PABPC4, SETD3, TIMM17A, CDC37, UBE2N, MTCH1, CPNE1, UQCC2, LSM4, BCCIP, CD55, RPS4Y1, EPHB6, MRPL20, RPS12, PIGQ, TXNIP, POLR2I, USP48, COX7A2, PSMC4, SUCLG2, TUBB1, ATP2B1, DEK, CHCHD7, NPEPPS, SLC25A39, C12orf75, SOCS2, COX20, APBB1, GABARAP, CD164, ITGA2B, R3HDM4, HDHD5, SIT1, SPCS1, PPP1R15A, ETFB, HP1BP3, SERINC5, ITGA4, MRPL46, LETMD1, ARHGAP15, RBIS, HNRNPU, SCRN2, IL16, NECAP2, XAF1, RPS4X, RAB11A, LIPA, KTN1, MACF1, PFDN1, RAB7A, EIF3A, PAGR1, STMN1, SMARCA2, STIP1, SLAMF1, ESYT1, LAIR1, TRANK1, MMADHC, IRF7, CD27, ZNF428, RNF214, CRIP2, DDOST, PPP1R11, ZNF581, CCT6A, FASTK, UBE2D1, TC2N, LUC7L3, NDUFA13, MRPS15, MRPL54, ARL16, PSMG2, TMEM126B, SH3BP1, CNTRL, CD99, DIMT1, EEF1D, PMPCB, ATP6V0E2, FLOT2, NDEL1, CDKN1B, GHITM, ATXN10, HMGN4, LEF1, RNF114, EMD, NAPRT, MRPL9, PDCD6, PCED1B, AIF1, CORO1A, RGL4, RNF113A, POLR2L, APH1A, PDCL3, PHB2, PKM, CLIP1, RPL34, NME2, RPL37, SP100, ATP5MF, PHF3, EIF2AK2, SLC25A11, ANXA1, TOMM22, HSF1, PHB1, CD4, RPL35A, SIVA1, GTF3C5, SPINT2, ATP5F1D, ATP5MG, C1orf162, BRD10, LRP10, YIF1B, PEX16, PIK3IP1, JAGN1, ARFGEF1, CNIH4, PCBP1, PAIP2, TTC19, PSME1, RBM25, PYCARD, TMSB4X, CHCHD5, MAD1L1, HMGA1, LCMT1, SLC25A38, JOSD2, BLOC1S1, CITED2, RPS15, MRPL24, ODC1, EDF1, DOK2, TBC1D4, ZNF830, COQ4, UQCRQ, C1orf52, ARHGAP4, EIF4E, P4HB, TMED3, PSMB10, C16orf54, MICOS13, THAP7, ANAPC15, CCT7, HEBP1, CNIH1, RABGAP1L, CALM3, MRPL34, GIMAP6, MAP3K1, MTLN, TNFSF8, TRAPPC6A, DEDD2, STT3B, ETHE1, GYPC, SELL, GIMAP8, PASK, SF3A1, PNPLA2, ADAM8, AGTRAP, TMEM256, LAMTOR5, UFD1, APRT, PSAP, CLEC2B, COX7A2L, UNC119, KMT2C, HINT2, SKIC8, RNASEK, PSMD6, SSNA1, ERN1, PSMB3, GOLGB1, PSMD9, ROMO1, FYRD1, GTF3A, YDJC, EIF3M, UBAC2, SCAMP3, SLC25A31, INPP5D, LDHB, MAF, LSM11, CD5, MAP3K11, ARID4B, GTF2E2, JAK1, RPIA, TMEM109, RPL32, AP1G2, PLD3, ITGAV, SSBP4, MYO1F, MARF1, SCAMP2, LEPROTL1, RGS19, CD40LG, TAB2, PRDX5, BAZ2A, PTPRA, XRN1, WDR1, MAP1LC3B, MVP, MT2A, MIF4GD, ARHGAP9, BZW1, SCAND1, MRPL36, EIF5, HMGN3, DMAC1, USP8, SLFN5, ZNHIT3, GID8, RAN, VDAC2, MT-CO3, TMEM14A, EP300, PREB, POLR1H, MPHOSPH6, WDR46, RPS15A, CCDC167, EMC8, RPL22, IFITM1, TRPM5, RAP1B, SIRAL2, SYNGR2, C12orf76, TMEM126A, VSIR, COX7B, CPSF6, ARFRP1, MCRIP1, MAT2A, RACK1, TBC1D10A, MITD1, LYPLA2, AHSA1, TRIM4, RPL23, IGFLR1, MARCKSL1, RNF168, EIF3K, RWDD3, BACH2, IKBKE, IL7R, BCAP31, SMC5, NDFIP1, EIF6, SYPL1, ARID1B, ATP5F1A, STK10, MAP3K4, PSMD8, COPZ1, RHOH, MRPS25, SUSD3, AHNAK, ARHGEF11, SRA1, SNX20, EPHX2, MIEN1, GNPTG, CHMP7, KMT2E, IMPDH2, PNRC1, PSMB9, SAT1, TPD52, SUCLG1, RTRAF, ACTN1, CHMP2A, MAN2B1, TMEM35B, PITHD1, PRDX6, PSMA3, PDCD5, FBL, DDX39B, ADA, PSMA7, BUD23, EMC3, SRSF2, NUDT16L1, UTRN, RPL12, GNAS, HEBP2
Column: 41590_2025_2412_MOESM7_ESM.xlsx-DGE_CD4_MSvsCtrl-Unnamed_0

Genes (1693): GYPC, CD27, UBB, ERH, OXLD1, EEF1B2, PRDX3, TMEM60, PPP2CA, MYC, GIMAP7, BACH2, ARGLU1, HBB, RASSF5, CHURC1, SMPD1, BNIP3, UBE2D2, SAMSN1, TXNL1, NDUFV2, ZBED11, TADA3, ENOSF1, SDCBP, PSMC3, MED8, BCKDHA, C12orf76, MBD1, TRAPPC6A, SHFL, RBIS, FLT3LG, NDUFS2, COX7B, TXN2, IARS2, VPS28, XAB2, FYRD1, MRFAP1, CDK4, AHNAK, USP34, RPS18, MRPL54, IFITM2, PPP1R15A, DNAJC4, SH3BGRL3, FKBP1A, GADD45GIP1, PAGR1, PPP1R18, TRAM1, PPP1R11, G3BP1, BRD4, PAK2, NKG7, TMEM141, FBXO44, NUCB1, SNAPIN, SURF1, SF3B4, MRPL2, GZMM, THOC6, HSPB1, RALBP1, COPS6, ZNF593, STIP1, CBLB, SETD3, PSMA1, MYCBP2, STK16, RHOT2, NR3C1, RAD23A, SSR2, SIVA1, RPL32, FLI1, STK25, APEX1, CUTC, SRRM1, ATAD1, SLBP, CHCHD1, POLR2I, ATP5F1C, SMARCB1, ALDOA, SPCS1, TRMT1, MED10, GDI2, PET100, SMIM20, HINT2, BIRC6, MRPL50, TMEM126B, PLAC8, USP8, DAD1, TTC1, SURF4, RRP7A, TYW3, UBN1, COMMD6, CDC26, ARHGAP45, TMX1, ADAM8, NDUFA3, FAS, CCAR2, ANXA2R, PTPRC, PPID, LUC7L3, DRAM2, POLR2C, RTRAF, RNF4, SLC25A39, EIF3A, MZT2B, SON, SYNE2, PABPC1, RNF214, MMADHC, PTPRCAP, ACADVL, CTCF, MMP24OS, MOB3A, POLDIP2, ABHD14B, SAT2, EIF2S3, UCHL5, ZNF292, ARID4B, PSMD6, CD6, UQCRH, PSMA7, H1-10, BANF1, NDUFB3, PPP2R1A, WDR1, NBEAL1, RPL34, PGLS, SMARCC1, ETFA, RNF44, TESPA1, TRIM4, PACS1, TAP1, FGD3, SMCHD1, HMGA1, DHRS4, TMEM263, OVCA2, ITSN2, ANKRD55, FLOT1, NAPA, YWHAH, HLA-F, UROD, SIRAL2, ZBTB20, XPO1, RPS12, GPX7, BZW1, RCN2, DNAJA3, CSDE1, GRINA, PSMD4, RPL4, GOLGB1, C16orf54, NDUFV1, FARSA, CCT3, SFPQ, HEBP1, ZNF706, UBQLN2, ENY2, COX16, TCF25, RPS28, RAB5IF, FOXP1, CD40LG, RPL13, CAPZA2, MDH2, ATP5F1A, LAMTOR2, ARF5, DIMT1, TMSB10, SUZ12, TXNL4A, RPL22, ZNF428, TMUB1, HADHA, BCCIP, SOCS2, TTC3, FASTK, CCDC124, PTRHD1, MRPS2, C9orf78, TRAPPC5, CAMK4, SNU13, ZNHIT3, STAT5A, GMPR2, MRPL58, SSBP1, ATF7IP2, UBIAD1, NFKBIA, SELPLG, ADH5, TNFRSF1A, DDX39B, TBC1D10C, EIF3L, OXNAD1, DIAPH1, KMT2A, RPLP0, ATP6V0C, PTDSS1, CCT6A, STMN1, RPS3A, PCBP1, NSMCE1, IGFLR1, RPL30, NSA2, FNBP1, NDUFB7, SIT1, COA4, ERP29, PSMG2, PNKD, IFRD2, TPD52, CRIP2, MRPS25, PUF60, PAG1, GNAI3, MZT1, CLEC2B, FOS, BRD10, ICAM2, ATP2B1, FTH1, ATP5PB, TMEM14A, RER1, CHD9, TNFRSF1B, RSL1D1, SND1, UQCRB, CSTB, NUDT16L1, POLD2, AKAP9, NOA1, ANXA2, GPS1, SPOP, PNRC2, C1D, GPAA1, ZNG1B, ZDHHC12, VAMP4, CD5, PRKAR1A, PRDM2, ZNF581, HSPD1, MRPS15, BEX4, ABRACL, RNF114, EIF4H, RASGRP2, NDUFAB1, GHITM, SRRM2, CENPK, MRPS34, MRPS26, CIB1, NGRN, NCOR1, ECH1, NDUFA8, RACK1, RPL18, LTA4H, LAMTOR5, RPS4X, TACC1, IFNGR2, ECHS1, RPL14, DHX30, GTF2A2, POLR2L, FIBP, TIPE2, GLUL, PIN4, RPS11, MT1X, SRP14, TMEM126A, STK26, SF3A2, LAMTOR3, GNAS, TUSC2, SDHB, DDT, TMA7, ACTR1B, TPST2, GPX4, SOD1, RIN3, OGT, PSMB2, URI1, PIK3R1, MRPS18B, PRKCH, DAP3, KDELR2, SNX17, REL, RHOH, ALKBH7, MAF, MRPL37, SPAG7, UBE2L6, ADIPOR1, SDHAF3, HEBP2, PREX1, TXNIP, HIVEP2, HSD17B8, INPP5D, RSRP1, BTN3A1, PYCARD, TTC19, EIF3K, SCRN2, HMGN3, MT-ND2, TAF6, TRAT1, EIF3D, EEF1D, DCK, STAT5B, CHMP7, PNRC1, VSIR, BIRC3, COMMD9, RANGRF, R3HDM4, EIF4E, ATP5F1D, CHMP2A, PRMT2, ENSA, COX17, PABPC4, ARHGAP4, PRMT1, DEK, WNK1, NECAP2, VPS25, SNRPG, PRDM1, CD7, BIN1, MRPL4, POLR2E, SLC50A1, PDK1, SLC40A1, FAU, PSMB5, APH1A, PSME2, VDAC3, CDC25B, TAGAP, MRPL36, SSNA1, NCOA7, TMEM230, OXA1L, MRPL51, ARL4C, RAB1B, FCMR, SPOCK2, EMD, MRPL11, FMC1, TSR2, SLIRP, GALM, ARF6, CD69, NEDD8, TMIGD2, RAP1B, HAUS4, ZC3H13, CNIH4, GNG5, DMAC1, MRPS24, IRF1, CD164, IAH1, YTHDF2, SRP9, ATP6V0B, KAT6A, RGS19, POLR2G, TMEM106B, ULK3, SELL, GAPDH, SPEN, AUP1, MRPL40, PASK, CACYBP, TMC8, ASNSD1, PLP2, EP300, TUBA4A, THOC7, ACP1, SUMO3, RASGRP1, ARHGDIB, TNFAIP8, PRPF31, RPS27A, APRT, STAG1, ISCU, SELENOM, RPS29, ODC1, SNRPA, HNRNPK, SETD2, IL6ST, ANXA1, MRPL43, GTF3A, MED30, C12orf75, GZMK, MRPL17, CHMP1A, TMEM134, EML4, RAB11B, PRRC2B, SSR1, TRAPPC1, DHX36, PEX16, TMEM256, KMT2C, LSM8, CXCR4, BOD1L1, LY6E, EPHX2, NPC2, TATDN1, NDUFB4, SUCLG1, RGS14, RPL10A, TECR, DNAJC15, PIGS, SSR4, ATP5PD, TRAF1, USP48, TCEAL8, FNBP4, NDEL1, KMT2E, DGUOK, TRAP1, AP1M1, RORA, MITD1, ERG28, ISCA1, MAD1L1, CPSF7, PRDX5, ADAR, NDUFS3, MCL1, CCNL1, UFD1, GPI, CCS, VPS26A, COX7A2L, DENND2D, ANKRD36C, SCYL1, ATP5MJ, C19orf53, ACTR1A, TPGS1, ISCA2, TMEM109, RPS15A, RPL26, CLIP1, ABHD13, STMN3, JUNB, GIMAP4, PHB1, FAM32A, RPL3, STIM2, PSMB10, DCXR, MRPL57, MVP, EEF1G, SDHAF1, ATXN2L, CD2, HSPA8, DCTN3, NDUFB1, MICOS10, RPL7, ANAPC13, ARID1B, PPP4R3A, CCDC88C, YDJC, PARP10, STX10, ARL2BP, LRP10, ARL5A, PFDN6, RPL38, AKAP13, TIMM17A, PSMB9, MEA1, RPS4Y1, ST13, KLF6, RPS19BP1, LIME1, CALM3, SHC1, RPL37, HSP90AA1, UBE2N, HLA-C, CRLF3, RGL4, NDUFB2, PRKD2, CAPZB, RPL29, COTL1, SNAP23, CD3D, TAF10, SH3BP1, PNISR, CIAO2B, AP2B1, AIP, KLF12, SKIC8, STOML2, PPP2R5A, ETS1, SLC25A5, PRCC, ZBTB7A, MYO1F, RBM25, RAN, RPL11, FMNL1, VAPA, RPS15, SKP1, ARL16, CMPK1, HNRNPU, HP1BP3, JAK1, CD55, SUMF2, POLR2J, MIIP, STK10, TPRKB, LDLRAP1, SP100, LRBA, DHPS, PRPF8, CLNS1A, SELENOH, TMEM14C, RPS6, TIMM8B, ACAA1, COQ4, TMEM11, MACF1, TBC1D4, BRAT1, PRPF38A, ANP32A, EIF2AK2, GRAP2, CHTOP, VAMP5, SET, CNIH1, LSM1, LIMS1, RPL23, AAK1, DECR1, GID8, TXK, DENR, SAT1, ERGIC3, PTMA, ELOC, CCT5, ATP6V0D1, SNRPC, FYN, METTL21A, RWDD3, RPS24, UPP1, PRPF19, PRRC2C, BZW2, ATIC, KLRB1, KTN1, PREB, BUB3, U2AF1L4, ATXN10, PXN, PSMD9, ADGRE5, EPC1, MRPL33, NUCB2, SEC61A1, BAZ1B, SMC5, STRAP, PSMA6, BBX, TSC22D3, VBP1, UBXN1, ATP6V1F, NDUFB6, RPS5, RABGAP1L, TNFSF8, TOMM7, PAXX, LIPA, CCDC69, XAF1, SF3A1, RPUSD3, MRPS18C, MAGEH1, MRPS33, LSM2, SLC44A2, CCDC167, ANKRD36, CD52, PHB2, TSPAN14, SHISA5, UXT, DYNC1H1, TACC3, TRA2A, RPL35A, APMAP, RRAGA, SNRPD1, ITGA4, RPP21, NINJ1, PPP2R5C, SSBP4, RNF113A, RIF1, FASTKD4, SNRPD3, CD2BP2, PI16, ARFGEF1, MTCH1, MRPL41, PSMA3, GIMAP1, TLE4, QTRT1, HIGD2A, RNASEH2C, UBE2A, SMG1, DDX56, AP2A1, GRAP, SAMHD1, GRPEL1, DBI, POLR2H, AP2S1, TMEM35B, H1-3, ICAM3, PFDN4, DPM2, NT5C, GSTO1, FAM13B, NACA, LDHB, PTP4A2, COX4I1, LMAN2, AP1G2, MT-CO3, LSM7, COX6A1, MAPKAPK3, DEF6, ARHGAP15, TMEM179B, SUSD3, HLA-A, NIBAN1, DDX17, UNC45A, MAP4, SETD5, YIPF3, ATP5IF1, COX20, HMGN4, TIGIT, IMPDH2, RPL8, ZFP36, MTHFS, ATP2B4, MT-ND1, RPL19, CALM1, PTBP1, H2AZ1, NBDY, IGSF8, MAF1, ADSL, CPSF6, SUGT1, CAPNS1, FKBP2, VPS26C, HDDC2, COA6, POP7, PSENEN, VAMP8, ADI1, COPE, NUDCD2, NDUFA11, ATP5MK, COX7A2, RNMT, PPIH, S100A10, MAT2B, BTF3, CHD4, FLNA, SELENOW, KAT8, GIMAP6, KCNA3, PSMB1, MICOS13, CSNK2B, SLC25A11, RPL13A, FXYD5, EIF3M, R3HDM2, SEMA4D, RPAIN, ATP1A1, THYN1, VPS29, UBE2V1, MT-CYB, HEXIM1, ACTN1, PDHB, WDR83OS, PDCD10, YPEL3, SZRD1, ECSIT, C1orf52, KLRG1, KXD1, PLEKHF1, TEX264, LETMD1, TAB2, PSMB8, GNAI2, ARPC1B, LRRC47, MIF, KLF2, CD53, RPL27A, ZFAND1, SNRPN, NDUFAF3, PMM1, CORO1B, NDUFS7, IL16, DDX39A, HAX1, MRPS14, PSMD2, OLA1, HMGB1, NOP10, CS, TUT4, LYAR, ACTB, TRAPPC3, RANBP1, UQCR10, MPG, ATP6AP1, IMP3, TBC1D10A, JOSD2, DENND1C, EIF6, LRRN3, SPSB3, RPS21, PNPLA2, MAP4K4, CPNE1, ITGB2, MRPL46, RPS26, NDUFB9, HNRNPM, RPP30, TOR1A, MRPS12, IER2, RPS8, TMEM106C, RPIA, GCC2, UBE2I, ARHGEF1, FKBP4, ATF7IP, IMMT, OCIAD1, VPS13C, REXO2, VIM, TXNDC17, MAPK1, PIM2, CIAPIN1, NOSIP, BET1L, HSPH1, POLDIP3, EIF2A, NDUFC1, SDR39U1, MRPL38, CYTIP, LPP, IKBKE, CDKN1B, RPS6KA3, NDUFB11, BRMS1, HNRNPLL, POLR2A, SLC25A3, MYL12A, CCR7, TZMP1, RBM42, GTF2E2, NDUFA5, RAC2, ARLN, DSTN, ETFB, NDFIP1, NHP2, EIF2D, C14orf119, HMG20B, PSMB6, CANX, EMP3, DAXX, SRP19, MYD88, SRSF5, YWHAB, WDR37, UQCRC1, ZAP70, RPL6, PPIB, GNPTG, SEM1, MRPS23, UNC119, SNRPD2, EXOSC8, RPS7, TXNDC9, BDP1, CYTH1, ZNF22, TES, FHIT, SGF29, EWSR1, RPL18A, PMPCB, LAGE3, GTF3C5, LEF1, BAG6, EMC7, SMARCA2, IFI16, PQBP1, CREBRF, SRSF2, TRABD2A, MPHOSPH6, TIMM13, DNAJA1, MYLIP, LCMT1, POLR1H, PSMB3, IQGAP2, DOK2, MARCKSL1, GPR183, SYPL1, ANXA11, VPS4A, MFNG, CCR6, SCAMP2, GLT8D1, MED16, TXNDC12, TAOK1, IDH3B, TMED2, NMT2, GPRIN3, CASP8AP2, PIK3IP1, TUFM, PRPS1, MAP3K1, RBM39, EPHB6, LHPP, LSM6, CDK12, IL32, LAT, PCBP2, WASHC3, ANAPC11, ALDH9A1, CCT4, SPINT2, RABGGTB, TRAF3IP3, TC2N, CDC37, SUN2, ZNF830, PHF14, KRTCAP2, PIN1, POLE3, VTA1, METAP1, HARS1, TLK1, MAPRE1, AGA, HNRNPL, BTG1, NME4, MTR, MYDGF, MCTS1, IL4R, GTF2B, NUDT22, PSAP, PTPN6, PCSK7, KDM5A, DTD1, HDAC2, CAT, MAX, GABARAP, ILF2, RPS13, CORO1A, PPCS, SMIM26, FYB1, CERK, BAZ2A, TSPAN32, TMEM9B, PSMA5, ATP5MC2, CSNK1D, FAM162A, IKZF3, PLD3, H2AC6, UQCRQ, SETX, OSBPL8, H2AX, EIF3H, PSMG4, PHF5A, MTIF3, MRPL52, CCND3, BRD2, LCK, ARL1, MT-ATP8, PRF1, RPL22L1, RANBP2, CDK2AP2, METTL17, REX1BD, MYG1, PPIA, EDF1, SRSF7, PDCD6, HCFC1R1, LSM10, TNRC6A, SNRPB, SNX20, TSSC4, CCDC85B, NOP53, COPZ1, PFDN2, DPP7, TTC39C, USP11, MAGOH, ELOF1, SCML4, TCEA3, RALA, THAP7, STAT6, PRR14, TUBB, C12orf57, MOB4, RTCB, NDUFA1, PARK7, CYCS, NENF, ZNHIT1, XRN1, DLD, PRDX6, BLOC1S1, MT-ND6, TOMM22, URM1, PRDX2, ATP6V0E1, ATP5ME, SDF2L1, CITED2, MAN2B1, YWHAZ, RNF138, COPS5, ARHGAP17, C11orf98, TMEM204, MCRIP1, ADA, CCT2, UCP2, COMT, PLEKHJ1, RBM4, CYB561A3, EEF2, LTAP1, NDUFA12, NIFK, MRPS16, RDH14, SHARPIN, PSMF1, TNRC6B, ADTRP, TALDO1, TMCO1, SH3YL1, CUEDC2, EGLN2, G6PD, HDHD5, RBBP6, RPL17, C1orf162, CLTA, CNTRL, CD44, LIMD2, SDF2, ORMDL3, TMEM160, PDCL3, ITGAE, STK4, DEDD2, PIM3, GIMAP2, RPS9, RAB11A, GIMAP5, RPS3, SNRPF, SCAMP3, AGTRAP, SF3B5, POLR1D, SPNS1, EMC4, FCGRT, PCM1, LAIR1, CD4, CDK13, EPB41, SELENOK, TRANK1, UBE2V2, ITGB1, ERCC1, BCL11B, CNOT8, NOL7, ATP5F1B, RSF1, WDR46, MRPL28, PHF3, PKM, RASAL3, TLN1, SPTAN1, CENPX, KAT6B, LBH, CISH, RSAD1, PCNP, MTLN, PIGC, TIMM17B, HSPE1, SLC25A38, AIF1, GLRX, RCSD1, CDIPT, RBM3, SAP30BP, AHSA1, POLR2K, ACTG1, CD3E, SEC61G, PCNX1, PHPT1, MT2A, PA2G4, SLFN5, PSMC4, MRPL45, TCF7, UBE2D1, POLR1E, FUNDC2, ARFRP1, STX4, RNASEK, SATB1, ROMO1, SEC62, SDHD, COPS8, NCOA4, PAIP2, UBLCP1, TRIAP1, DDX5, ERN1, WAS, B2M, FLOT2, MGST3, PYHIN1, SLAMF1, RPL15, PRPSAP2, SDHC, ATRX, TNFRSF14, OCIAD2, LUC7L2, DDX3X, ORMDL1, PYGO2, SEC13, IDS, PLK3, NUDC, RPL7A, PGK1, UFC1, BCAP31, LPAR6, SLC4A7, IFITM3, JAGN1, TMEM14B, MSL3, HMOX2, CISD3, MAP3K4, EMB, NPEPPS, STMP1, ERVK3-1, SRGN, STUB1, NPM1, SERINC5, SMDT1, RNF168, BLCAP, ATP5MC3, MAT2A, IRF7, IMP4, DDRGK1, PCED1B, BOLA3, PIM1, PPA1, POLR2F, FKBP5, RIC8A, STT3B, RTF2, RPL10, PSME1, ADISSP, NDUFA13, UBA3, NSD3, TVP23B, NGDN, JUND, SLC2A3, MDH1, RPS19, RPS23, SUMO1, POP5, MIF4GD, COA3, AURKAIP1, CRIP1, KLHDC3, ESYT1, MRPL18, APBB1, HUWE1, GOLGA4, LY9, FERMT3, SMIM10L1, CNOT6L, RPS2, NKTR, MDFIC, FIS1, ETHE1, NDUFAF4, ANKRD11, OGA, NAP1L1, EEF1A1, IGBP1, HPCAL1, HSD17B10, OFD1, COX5A, UBAC2, MRPL9, HSD17B11, TKT, PSMC5, S1PR4, RWDD1, H3-3B, UBE2E1, GPSM3, SASH3, IL7R, PGS1, MTX1, S100A6, INO80E, AK6, HDAC7, TNFAIP3, MARK3, CLK3, MARF1, RPL12, VPS51, WDR6, MRPL20, CALCOCO2, RPL28, CRYBG1, BTN3A2, UBE2B, TAGLN2, CSK, HNRNPDL, EMC8, MRPL24, HIKESHI, BNIP3L, WDR45, WDR77, PCGF5, EVL, LSM5, PARP4, CDK6, POLR3GL, NAA20, SYNGR2, ATP5PF, CCT7, LAMTOR4, TMED3, MRPS35, KDM2A, VDAC2, PYURF, DCAF11, NOAZFP, UTRN, MLF2, RABAC1, RNF19A, COX6C, GRAMD1A, CHCHD7, TOMM5, LYPLA2, LAPTM4A, RETREG3, ZNF524, CHD1, PAFAH1B3, LSM3, TWF2, RGS10, COPS9, CCT8, NDUFS8, CBR1, LGALS8, NIN, ATP6V1G1, CENPT, LEPROTL1, CD82, SCAND1, PPP4C, TMC6, CD48, TMED10, RAB7A, ATP6AP2, TMX4, OARD1, RESF1, USP39, MAL, PLEKHB1, CYC1, RASSF7, CXCR3, RNF213, SRA1, P4HB, HAGH, EMC6, C1QBP, NFATC2, MGAT1, SUCLG2, NDUFB10, PDCD5, ATP5MG, CEP350, ACAA2, BPTF, IFITM1, UQCC2, SNRPE, AK2, ZSWIM7, NFATC2IP, GIMAP8, TBCA, ATP5MC1, TMED9, MRPS21, INTS6, TUBB4B, RERE, WWP1, PITHD1, CLPP, ANKRD12, AKR1B1, GOLPH3, ARAP2, RGCC, ATP6V0E2, CD247, MRPL3, ATP5MF, SORL1, EIF5, MIEN1, RPS14, FAM3A, SH2B1, CHCHD5, OSTC, PSMD8, XBP1, NAA38, EIF1B, RAB5C, SHKBP1, HINT1, TMEM243, RPL39, MED28, SERINC1, MRPS6, BRD9, CSGALNACT1, MFF, HSF1, LYSMD2, NAXE, FDX1, DNAJC19, TRMT112, NDUFB5, RP9, PPP6C, CD84, PFDN5, KHDRBS1, ZFP36L2, ARMH1, DDX6, S100A4, GOLGA8B, MT-ND5, TRABD, HSD17B12, MT1F, GRSF1, ITGB7, ANAPC15, PTPRA, NDUFS6, MYO9B, NPRL3, MRPL16, CFAP298, GNG10, KANSL1, RPL5, CHTF8, MPLKIP, PLSCR3, ATRAID, SMIM12, NAPRT, POLD4, CZIB, CYBA, DDOST, FAM110A, RNASEH2B, COX6B1, YIF1B, METTL26, BBLN, NRBF2, UBA2, RNASET2, CHD2, STARD7, CUTA, CD96, WBP1, FBL, MAP1LC3B, LSM4, MYH9, EXOSC5, MALT1, SAE1, PPIE, TMSB4X, NFAT5, ASH1L, TNKS2, SAP18, TMEM123, HK1, HNRNPA0, CD37, VPS72, AFF4, TAPBP, RSL24D1, ARHGAP9, MID1IP1, RNPC3, CD99, MRPS11, MRPL34, EIF3I, LDHA, H1-4, NME2, BUD23, NOB1, IER3IP1, SF3B6, PFDN1
Column: 41590_2025_2412_MOESM7_ESM.xlsx-DGE_CD4_MSvsCtrl-gene

Paper: PMC12956596 (part 1 of 2)
